Paper: PMC12080554
Gene lists read by software from the paper's tables and supplementary files (Rummagene). Names were converted to human gene symbols, whatever the organism studied; row order is not kept.

Column: vdaf059_suppl_supplementary_materials.docx-1-Target
Genes (7): CD19, CSPG4, CCR7, CD274, KDR, PSCA, ERBB2
